Paper: PMC4428545
Source: Rummagene, which extracts columns of genes from supplementary tables. Genes are given as human symbols even where the study used another organism, and not in the table's order.

Column: v1.xml-Table_1-Protein_Name
Genes (13): MAPK3, ROCK2, PIKFYVE, IGF1, VAV1, CRKL, WAS, ITGB1, ACTA1, PPP1R12A, MAPK1, TIAM1, PPP1CB
